Gene lists read by software from the paper's tables and supplementary files (Rummagene). Names were converted to human gene symbols, whatever the organism studied; row order is not kept.

Genes (7): ACAN, ADAMTS5, COL2A1, GAPDH, MMP13, SOX9, SP1
Column: mmc1.docx-0-Genes
Caption: Supplementary data 1

Paper: PMC10173161
